Paper: PMC7881613
Source: Rummagene, which extracts columns of genes from supplementary tables. Genes are given as human symbols even where the study used another organism, and not in the table's order.

Column: 13046_2021_1833_MOESM2_ESM.xlsx-Sheet1-Unnamed_7
Caption: circRNAs in five UM samples and five normal uvea tissues. In total, 50,579 circRNAs [|log**2**]  Additional file 2: Table S2. Top 10 significantly down-regulated and up-regulated circRNAs in UM tissues ranked by FC
Genes (10): ABI3BP, DLG2, GALNT3, KCNH5, NRXN1, NT5DC3, RASGRP3, RTTN, SLC16A14, TRPM3
